Paper: PMC11401882
Gene lists read by software from the paper's tables and supplementary files (Rummagene). Names were converted to human gene symbols, whatever the organism studied; row order is not kept.

Column: 41467_2024_52449_MOESM1_ESM.pdf-0-abbreviation
Genes (6): ASAH1 INSR NDUFB6 RGN TEAD1 TG
